Paper: PMC6030100
Source: Rummagene, which extracts columns of genes from supplementary tables. Genes are given as human symbols even where the study used another organism, and not in the table's order.

Column: 41467_2018_4930_MOESM7_ESM.xlsx-Sheet1-Unnamed_2
Caption: 3.4% (sports club or gym) to 4.6% (religious group), placing them in the bottom **5**  Supplementary Data 5
Genes (42): PCDH17, OR1S1, ADH1B, FBXL4, LONRF2, PHF2, LRRN2, CAMKV, TCF4, BARHL2, ZNF462, IFT57, NUP35, NDUFS3, LHFPL3, PMAIP1, DPP6, OSTF1, PAX2, CADM2, ARFGEF2, EPB41L2, MST1, ERBB4, GBE1, CNTNAP5, HIVEP1, TNKS, GNRHR, TNRC6B, DPYD, THSD7B, TENM2, NFIA, OTX1, NMUR2, KLHL29, SLC4A10, TAC1, PPA2, MBD5, KANK4
